Gene lists read by software from the paper's tables and supplementary files (Rummagene). Names were converted to human gene symbols, whatever the organism studied; row order is not kept.

Genes (27): TNFRSF11B, VCAN, CD14, SPP1, SMAD7, IL1RN, HMOX1, CARD11, ITGAV, CCL7, G0S2, ITGAL, CSF1, CCL2, FCGR2A, CXCL11, TNFAIP6, FHL1, CGREF1, ITGB6, INHBA, HAS2, CXCL12, FSTL3, BCL3, INHBB, SLC7A1
Column: v1.xml-Table_2-Genes

Paper: PMC3100184
